Gene lists read by software from the paper's tables and supplementary files (Rummagene). Names were converted to human gene symbols, whatever the organism studied; row order is not kept.

Genes (20): LYST IKBKG RAB27A STX11 SH2D1A SLC7A7 MVK XIAP PRF1 TBX5 WAS BTK MMACHC PNP UNC13D SUMF1 ADA STXBP2 AP3B1 IL2RG
Column: fped-04-00047.nxml--Gene
Caption: HLH develops in various primary immunodeficiencies, including Chediak–Higashi syndrome (CHS), Griscelli syndrome (GS) type **2**  Gene mutations associated with primary HLHUnknownPRF1UNC13DSTX11STXBP2SH2D1AXIAPRAB27AAP3B1LYSTADAPNPIL-2RAIL-2RGWASPDCGRNEMOBTKMVKSLC7A7SUMF1MMACHCTBX5

Paper: PMC4865497
